Paper: PMC9377669 (part 9 of 9)
Gene lists read by software from the paper's tables and supplementary files (Rummagene). Names were converted to human gene symbols, whatever the organism studied; row order is not kept.

Column: tx1c00392_si_003.xlsx-Teratogens_only_PS-Unnamed_25; tx1c00392_si_003.xlsx-Teratogens_only_Genes-Unnamed_25
Caption: tx1c00392_si_003.xlsx
Genes (693): TIMP3, TGFBR1, C1orf116, PPP1R16A, PLEKHA8, HDAC9, LIMA1, CEBPB, CEBPZOS, HECTD2, IFRD1, RFLNB, TSC22D3, RBBP9, HTR7, STK24, ATF5, FBXL13, L1TD1, GNAL, SIKE1, SLC35G1, STC1, MCM9, GRB14, RHOB, HK2, MYD88, TPM4, EPHA7, ATXN7L1, H1-3, NAA30, ANO4, HUWE1, IDI1, ERBB3, FAM53B, GRHL2, PEX5L, RNASE1, TNFRSF10C, MPPED2, IER3, SAMD4A, AMOTL1, TMEM63A, CST1, MFNG, PANK1, DLG1, FBN2, SETD4, CDH2, NR0B1, TMT1A, SNX5, PPP1R14C, LARS1, FER, TRIM2, OTX2, ZMYND11, PDE3B, FAT3, SNX25, PCBP2, FOSL1, KIF18A, MEGF10, RBM47, TRMT10A, PHLDA2, PLAGL1, IQGAP1, TTC39B, DMKN, FUT1, FRMD4B, PDK1, SMC3, RGS16, CXCR2, NPEPL1, ADGRV1, GPT2, ASNS, CAD, DACT1, ILF3, PLA2G4C, PIPOX, CNKSR3, ECPAS, GSC, ZNF827, RTKN2, ARMC9, QKI, ENTREP1, PRKD1, TBC1D23, DYNC1I1, TMEM132B, BCLAF1, MSX1, SMARCA2, BLACAT1, DAZL, UHRF1, MDN1, AK4, ARHGAP26, FADS3, RALGAPA2, SLC39A14, TET2, PRR15, KAZN, FLT1, MACROH2A2, EXOC6, PRP4K, FGFBP3, EIF2AK4, GEN1, WDR76, ZEB2, FZD7, S1PR3, ZNF165, SLC1A4, DACH1, CEMIP2, FGF19, ANKRD37, FBLIM1, MOCOS, GAD1, VSNL1, CBS, BRD7, DAB1, FSD1L, CALCA, RNF19B, COMMD7, MEIS3, ATAD2, CCBE1, SEPHS1, CCND2, PSME4, CNRIP1, ADCYAP1R1, MYB, TRIM22, PLAT, ACAT2, INF2, GTF3C6, RHBDF1, WNT5B, PAPLN, YTHDC1, BMP2, TNFRSF19, GSTT2, SLC18A2, ADAMTS1, OPN3, APOBEC3B, EFS, LPAR6, IGDCC3, FRAS1, CENPV, TRIB2, DUSP5, ITGA9, CPSF6, MAP4, ARHGAP24, S100A11, DIS3L2, IL17RD, ADGRB2, ZCCHC7, MSL1, NANOG, TRMT9B, VPS13A, LRRC34, EIF4EBP1, PET100, CDCA7, WARS1, CBLN1, UBASH3B, ABCG2, ETV1, CHST7, HTR1D, KCNE3, EPHA2, AP3B2, SLC39A6, BAG1, JUN, ZNF141, LTAP1, ZNF616, P2RX5, KIF1A, IRX1, CHMP4C, VMA21, NQO1, PDE5A, APOOL, SSTR1, PIDD1, GRIA3, ZNF124, HUNK, NPTX2, TCF4, SERPINB1, ST8SIA4, TIMP4, GAL, ROR1, TMTC1, LEF1, SFRP1, MICU3, ADGRG6, RET, LRFN5, ACKR3, GNA13, FGF21, PTK7, NKD1, PMAIP1, PCSK1, MPP1, GPC6, MYRIP, TBX3, NCOA6, EIF4G1, FZD1, RIF1, TPR, EVA1A, HDGF, KCTD15, LRATD2, TBCK, DUSP4, NKX1-1, GNA14, FAM20C, KLF4, GABRA5, VANGL1, ENPP1, THBS1, RBPMS, GARS1, FAM162B, NAV1, GLS2, PTPRZ1, EPHA4, TMEM178A, THY1, MMP14, BCOR, GTF2I, SP5, PTGER4, WLS, CCDC186, BICD1, PXN, CCL26, CCDC88A, CBR3, LPAR3, TRIM38, DUSP10, TTC29, LRIG1, WSB2, CDT1, MAFF, SLC7A1, PCM1, EIF1, CYS1, CHST4, BLTP3A, NAALAD2, FLVCR2, GRIN2A, PCSK9, SEMA5A, SPAM1, MGARP, SACK1F, GAS2, STOX1, DNER, SLC6A15, STMN3, SLIT2, TLL2, TEX15, MYC, ZIC2, ABAT, CDX2, TRIM9, GUCY2C, CSTF3, CTH, IGF2BP1, MND1, TESMIN, JAKMIP1, OTUB2, FASN, TIFA, RASGRP2, SHMT2, OGFRL1, MMP2, PINK1, PHLDA1, CBL, LDB2, EPAS1, HHLA1, JCAD, SRRM2, LMO3, KCNA5, COCH, FZD2, SLC4A11, PPP1R3B, TOX, CLDN1, RNASE6, ZNF512B, TRIM36, NEURL1B, PPM1A, SLC1A1, POFUT4, ZFP64, PROM1, B3GNT7, KIF26B, FGD6, FAM219B, SYNE2, HIBCH, PAPSS2, FOXH1, FAM162A, TNMD, ENC1, SFXN2, MKX, FBXL14, BAHCC1, GDF3, PHLDB2, BCL2L1, KRT18, DPPA4, CEP128, TMEM80, DNAJC15, CXCL14, LIX1, GALNT18, ADAMTS2, ETS1, SNX9, CD44, TAC1, LZTS1, DIO2, FGF18, SESTD1, CARS1, CLDN23, PSAT1, NXPE3, ABCG1, TBL1X, SPAG7, TGFA, FILIP1L, MFSD6, HERPUD1, ADAMTS19, RHEBL1, MORC4, CABLES1, ARG2, UST, SF1, CA8, IRX2, GRPEL2, SMAD3, ETV4, ZSCAN10, RGMB, SATB2, PTBP2, NFIA, LCK, RBM24, TBL1Y, CLMN, CLGN, CDC42BPA, TMEM268, GABBR1, SFN, VGLL4, FOS, UFC1, U2SURP, SH2D3A, C6orf132, GRB10, FBLL1, CDA, ZNF385C, YAF2, KIF23, FGF2, NIBAN1, PDE9A, PCK2, GALNT10, ARRB1, HSF2, TNFSF11, NR2C2, PRRC2C, GABBR2, MACC1, IL15, RABGAP1L, SHISA9, PHACTR2, ZHX2, DHFR, ATF3, GPX8, ETS2, KMT2A, TDRD3, TMEM35A, STEAP3, BBS12, TNS3, HAS2, PHC1, PVALB, NIN, CC2D2A, ADCY5, MATR3, SH3RF3, FRAT2, PTPN14, STOX2, PAQR9, SOX9, SLC38A1, UNC79, ZFR, KDM6A, SH3PXD2B, ETV5, HOXB1, GSTO1, RAB12, LIMCH1, SOX2, NETO1, TAFA2, PRKCQ, DCLK1, HCN4, SLC9A9, HPGD, SLC10A4, ASS1, ATRX, ME1, B3GALT5, ZC3HAV1, GADD45G, RFX4, NTN1, SLC7A11, ESRP1, LRRC2, ATP1A2, C18orf54, NODAL, SPRY2, STRIT1, CDH11, SLC1A5, SNAI1, SLC35G2, CLDN7, PLEKHG3, ALDH1L2, SMC1A, GDF15, ATP8B3, MFAP3L, TFAP2A, SFRP2, TAP2, CASD1, FBLN1, PLCD1, TGIF1, COMMD8, SLC9B2, FMNL3, UNC5CL, HS3ST3B1, GATA4, TRIP6, PCDH18, CCDC92, MAP2, UNC93A, LRP8, VIL1, ADCY1, FAT4, SELENOP, UNC5A, MEIS2, RASSF4, CENPE, PTCHD1, CHAC1, CCNK, COL27A1, AP3B1, SLC43A1, SMIM14, CYP2C8, CNTNAP2, SLC38A5, C5orf24, MAP4K5, ITGB5, VAMP8, TP53, NHLH2, PATZ1, SPATA18, ARHGAP18, LANCL2, MFSD2A, SOCS2, PLA2G3, KIAA1586, SH2B3, ZCCHC10, ZFP36L1, DIDO1, SESN2, FST, KCNG1, PLK4, NFE2L3, TXNDC15, SCNN1A, THBS2, CTCFL, KBTBD11, SLITRK5, GLTP, INPP5D, ADAM9, KRAS, TBC1D2, HPDL, CEP350, PROX1, ASPM, ADD2, SHISA6, CLIC6, DMXL1, PEA15, CCDC167, SSBP1, STC2, CLN5, WDFY3, PMEPA1, AKR1C3, STAU2, JAKMIP2, RHOU, PID1, SNX16, RUBCNL, SLC12A1, HOXB2, UNK, ACSL1, OPRK1, ZNF618, SLC39A8, RAB17, CYP11A1, ZBTB3, DLX5, CACHD1, PRICKLE1, BCL2L11, CUZD1, TMEM74B, RIT2, ID3, NHSL1, CUL4A, EFNB2, ZFHX3, SHISA2, TSEN15, NRTN, CCNE2, GSE1, PPP1R16B, KAT7, VEGFA, BCHE, FOXB1, STMN2, NR3C2, RAB39B, MOBP, ASPNAT, PPP2R2B, CYP1B1, FGF8, RNF175, CD200, FAM13C, COL6A1, ZDHHC14, ZNF341, PREX1, SARS1, JDP2, RHBDD1, CD1D, COL2A1, DNAH9, ZIC1, EDNRB, TRIM8, HMGN5, PDZRN3, MCOLN3, KCNH8, GAS2L1, ADCY2, PPFIA4, CPT1A, PPP2R1B, ATXN2L

Column: tx1c00392_si_003.xlsx-Teratogens_only_PS-Unnamed_31; tx1c00392_si_003.xlsx-Teratogens_only_Genes-Unnamed_31
Caption: tx1c00392_si_003.xlsx
Genes (1550): LARP7, SOCS3, RIOK2, NPL, POLR2A, E2F8, STC2, ATXN2L, ZNF738, PLA2G4A, CLCN4, LARP6, ADCY9, ZNF506, HDAC9, GNG4, ZNF678, SMC6, PKDCC, IRX3, ZMAT4, MAEL, ABCB1, MICB, PLAU, LPCAT2, EPS8L2, MOBP, STAG2, VPS13C, SQSTM1, RCAN1, SULT1C2, JAM3, ZCCHC12, CA4, NUP43, AREG, EXOC5, ACAT2, VCAN, HOXA2, CYP26A1, MAGEB2, HTR1D, AKR1C2, KCTD12, ETNPPL, SACK1B, HOXD1, CPE, NCAN, XPR1, EIF3F, TCF7L2, GPAT3, SPTLC1, WDHD1, MT1H, ZNF829, SGK1, CCDC18, GRAMD1C, ARRDC3, NMU, COXFA4L3, TCL1A, ID2, WNT11, PYY, TGFB1I1, MCM3AP, CLTRN, CHAC1, FCF1, MCL1, NODAL, SFRP1, ARHGAP5, ZNF197, USP37, STAT4, GOLT1A, MCAM, C8orf88, HAS2, LRCH2, CLDN1, PRKCB, ZNF70, DEPTOR, SLC25A43, NREP, CUL2, SCAMP1, CPT1A, RO60, SMC5, PSEN2, CYB561, HRK, MAP7D2, CAMK2D, CEP97, PRTG, RGMB, H2AC14, MORC4, LGR4, ZFPM2, RBBP9, HEY2, ACSL3, TMEFF2, ARID5B, JAZF1, CTXN3, COL12A1, C3orf70, SAMHD1, ZNF385C, SH3GL2, CACNA1G, SCIN, ZBTB38, CEBPB, C3, RGS7, PLEKHA1, CCNK, FOXN2, MCOLN3, CARD10, CERS6, QPCT, GNAI1, FABP3, DMXL1, FLRT3, NAV3, DCAF10, SLC5A3, CDH8, SLC44A1, PAWR, TMEM185B, SPINK2, MAGEA11, PRRG4, CHP1, MLF1, DNAJC3, HOXD4, NRG3, FERMT2, MATCAP2, MAP3K20, DZIP3, BCAT1, SLC8A1, TSPAN2, ITPRIPL2, OGT, MFSD6, CCNO, NEFH, CDH7, CREG1, CPNE4, ST6GALNAC5, RGMA, AKAP12, THAP6, ATXN1, SLC4A4, HDGFL3, MAML2, MIB1, VEZT, DNAJC12, TMEM231, MYLIP, GATA2, NID2, ABCG2, SHE, RBP7, SPAG1, MEIOC, ZFP3, MECOM, RHOU, ETS1, IL1R1, CILP2, NRP1, RANBP2, FHL2, LYRM7, SCARB2, FAM133A, SOX5, TCP11L1, PPP1R14C, SLC28A2, HEYL, ADCYAP1R1, POLH, TMEM51, SCUBE3, EPHB1, MT1HL1, RARG, WNT8A, VAV3, PSTPIP2, FAM3C, SLC4A8, CNN1, ATP6V1D, KIF26B, ANKRD33B, SDR16C5, EFHD1, ENPP5, PNLIPRP2, FAS, EFHC2, RAB38, GUCA1A, EPHA6, PDE2A, PMP22, COL13A1, NSMAF, FLT3, CARNMT1, SLC35G2, ZNF449, NT5E, PTGR3, HSP90B1, RIF1, IKBKB, CTHRC1, ZNF569, GNG11, MSX2, HOXB3, FAM149A, G0S2, NFASC, KMT2A, NUP160, CLSTN2, ST8SIA4, ACTG2, CTH, YBX3, CD44, DAB2, INSIG2, DPEP3, PTP4A1, PROCR, PPP1R9A, BCAS4, PCDH17, ID1, KDM3A, REEP6, ADRB1, CPEB1, LCA5, IGFBP7, API5, CKLF, CALCA, DAAM1, MSX1, TESC, SLC25A44, TRAF4, MEIS1, IL6R, SHFL, MINDY2, MAPKAPK2, STK31, TMEM259, HSPA12A, TEX15, FGFR1OP2, ISL2, VAPA, SLC30A4, SERPINA5, ARRDC4, FAT4, UBE2D3, EIF5B, TSC22D3, UTP23, MTMR6, TMF1, AHR, SERPINB3, ETV4, NRXN1, SLC25A27, GPR176, CPEB3, DGAT2, GPM6A, PADI3, ZNF697, LCOR, BBS9, CACUL1, MTERF1, DAW1, ALDH1L2, PREPL, ST6GALNAC3, FIGNL1, SERPINB6, RGCC, WDR1, BRAF, TMEM38B, RAB31, NABP1, HERC5, RASGRP1, SEPHS2, FBXL4, ANOS1, DPPA5, ERP44, LGALS3, INSM1, GPR155, IGSF11, SLITRK4, TNIK, PLA2G7, OPTN, SLCO4C1, PGAP1, GRAMD2B, ABCC4, RNASEL, ZNF430, ADAM23, RIN2, CNRIP1, WIPI2, KRT37, NFE2L3, STX7, ADA, IER5, SERPINB9, CEP83, KDM6A, ANO4, NUP62CL, B3GALNT1, FSTL5, PDZD2, USP45, ASMTL, MKLN1, GBX2, GALNT16, KYNU, ARGLU1, PRNP, TAP2, TET2, GOLGA8N, MBNL3, GABRA1, NR3C1, NIPBL, PLAGL1, MAOA, CLU, LNPEP, SLC18A2, UBASH3B, DHRS3, GIGYF2, CNOT7, DKK1, RERG, NME5, SLIT2, IER2, NAT2, CPEB2, CSRNP3, RAI2, EXTL3, ZDHHC15, ELAC1, SYTL2, GJA3, FRMD3, CPED1, CALB2, TCEAL7, KCNE1, FLT1, DUSP6, IDS, RPS6KA5, FAM162B, GADD45A, ODAD4, MAPKAP1, DDIT4L, SNAI2, AKR1C1, KANK4, ABCA5, KRT8, SACS, RBMS3, NBPF1, AQP3, TINCR, FNDC1, DYNC1I1, PALLD, ARHGAP24, CASP8AP2, ACSS2, DENND4A, PIEZO1, BNC2, B3GAT2, CHST15, RUNDC3B, HMOX1, PRKAR2B, B3GALT1, B2M, PLAT, EPAS1, PLPP4, AMDHD1, ANPEP, SLC27A6, CHD9, NAA30, SLC19A3, CAMK4, STK32B, TMEM150C, DACH1, PTPN11, NPTXR, FIGN, RSF1, SFPQ, BRWD1, CEBPG, MXD1, PAX5, WASHC4, PIGX, ARL4A, ACTA2, SV2C, HDHD5, RAB35, FOXK2, PNMA6A, N4BP2L1, SMKR1, FZD5, CEP126, IFT56, ZBTB10, SKIC3, LIG4, ELOVL6, FOXG1, EEF1AKMT2, PLD5, RSPO3, GOLIM4, CCDC68, KRT19, BMP6, OLFML3, DTNA, MN1, MTUS1, ARX, SULF2, ROR1, CAPN6, PLAC1, NRIP1, MPV17L, CYP4X1, SLC16A10, SLC38A4, RGS2, ATP10D, FAM110B, QDPR, LDB2, ZNF148, CCDC69, PLCXD2, MACROD2, SCN9A, LRATD1, THOC2, AXIN2, DLC1, RRAGD, SNAP25, KLHL5, DCLK1, CCR7, SPATA4, NPNT, SLC7A1, DNAL1, EZR, TMEM108, CAV1, NRDC, NETO2, BICC1, CRTAC1, NRGN, GEN1, PDGFRA, CCN3, PDGFA, GABRB3, CXADR, UPP1, PSMA5, LMNA, RBFOX1, IQCH, GRIN2A, TTYH2, NEGR1, ZMYM2, ADRB2, PAMR1, HSPA4L, ONECUT2, ADCY7, CD109, PID1, LIFR, NLGN1, PEG10, DGKK, SLC27A2, MAOB, ADGRG2, PER3, IFT70A, AP1S3, SEPTIN7, MTRES1, ASTN2, TRIM44, GARIN1B, ZNF280B, PTGER3, NF2, F3, LIN7A, ECT2, SPMIP9, DACT1, TMEM37, TMCC3, ZNF431, USP25, LFNG, ZNF92, PKP2, MYCN, SATB1, SLCO5A1, ENPP2, CDK6, MACC1, FABP7, USP47, CYTL1, TACSTD2, ITGB8, STAMBPL1, PTGS1, FAT3, GAS1, MYH7B, TPD52L1, ATOSA, VEGFA, TLE4, KCNMA1, SBSPON, ZNF519, SOAT1, LBH, SENP6, PIWIL2, KLF3, FGD4, BACH2, PRICKLE1, POLDIP3, HLA-DPA1, CNR1, ANKEF1, ZFAND2A, FOSL1, PABPC4L, DKK3, POPDC1, ALDH1A1, NR4A2, TRPA1, ERO1B, PCDH7, APBA1, SPAM1, TBC1D22B, GLT8D2, OSTM1, NEFL, TPP2, RASIP1, CDKL2, RPGRIP1L, CCDC15, SLC40A1, ST3GAL6, BTNL9, CFAP300, KLHL29, PCSK5, TRIB1, RFLNB, GPRIN3, SMTNL2, DUSP2, STOM, SMC2, PRSS8, RAB39B, HPSE, CLDN11, GSN, FGD5, ATP8A2, CDKN1C, RPRM, RNF157, TMEM255A, CRISPLD1, EDAR, HLTF, LACC1, APOBEC3G, GSDME, STON2, SDC2, STOX1, RND3, ELAVL2, HOXB2, CSGALNACT2, TMEM54, MAL, RPUSD3, CCNA1, SUGT1, COG3, KLHDC7A, CTSV, ABCA1, RCN3, TENM1, P4HB, PRRG1, STRN, SERPIND1, GBA3, TRH, ATP2B1, EED, TMEM268, CSNK1A1, JAKMIP2, CD276, PARD6B, NPY, PAK5, NANOS1, RASGRP2, TRIL, GRK4, GUCY1B1, BOLA2, PHACTR2, SMOX, KANSL1L, TUBD1, NEK3, DLK1, TSHZ1, MAF, STX16, PTBP3, FRY, TANC2, PLEKHH2, CBR4, PDZRN3, DNAJA4, ZSCAN23, CDX1, MDFIC, ELL2, PLEKHA2, EGLN3, NANOG, PIK3C2A, FRZB, WDR44, UNC5A, CXCR4, ZCCHC7, TTLL6, SAMD5, SMIM24, WDR72, CALN1, FOXC1, NELL1, PAQR9, NRG1, ATAD2, RXYLT1, TMED5, MITF, MYOF, HOXB1, REPS2, SGPP1, BBS7, UBE3C, ZNF292, HUNK, ANKRD29, BRCA2, MEF2C, ESYT2, SCD, SEC14L5, FMN2, TOX2, MT1X, GATM, MSI2, MAP9, NEUROG2, GATA6, SLC1A4, CPNE8, GPATCH2, NFAT5, CADM2, DUSP3, AGPAT3, SOX3, CABP7, LRRC75A, CHRNA9, BID, LMO3, SASH1, KCNE3, TM6SF1, ZNF345, ALKBH2, THAP2, CDH13, MRS2, UACA, SIPA1L2, MRGPRF, MTUS2, LSS, PPP1R17, POU3F2, ST6GAL1, PAPPA, GALK2, FER, ACLY, FGFR2, RASSF10, ST8SIA5, PDGFD, PIP4P2, SCRN3, TNNI3, POLK, TFDP2, C1QTNF12, MAN1A1, SHTN1, AFF3, FGD6, DOCK11, DYNC1I2, TLCD4, SUSD4, ANK2, CXCL3, IL6ST, CPEB4, SLC16A14, CDX2, RAPGEF5, P4HA2, XK, SREK1, DNAH14, LHX4, ZBTB24, MAP2K6, REEP1, ITGAM, CTNNA2, HERC4, ZNF681, PGF, ZNF311, RNF207, PLSCR4, ENO2, RGS4, MBD2, PPP1R3C, ARL6IP5, DIS3, THSD4, ST6GAL2, SERPINE1, CKAP2L, DAB1, CASZ1, GFPT2, ZNF90, ERRFI1, EBF3, SELENOP, GNB4, CHST9, CIP2A, JDP2, ERBB4, ADCY2, PLEKHG4, AHNAK2, FBXL13, NAP1L5, PCDH10, ZNF644, DKK4, BMP7, DTX3L, HNRNPU, OSMR, CCDC172, AGTR1, IGFBP3, S1PR5, CASP7, MXRA5, RBM11, NEB, SUSD5, CAV2, NECTIN4, ALCAM, KITLG, PCM1, CHD2, SFXN3, ADGRG1, GTSF1, EBF1, HERPUD1, CDYL2, PLAAT1, NECTIN3, IDO1, CCK, ZNF658, GATA5, BROX, RADX, HCK, PCP4L1, RIOX2, WIPF1, SMCHD1, CYP2R1, LNPK, WNT2B, UBE2W, GOLGA8A, MAPT, MESP1, CENPF, TACC1, HYCC2, SKAP2, B3GALT5, DPP4, IKZF2, RETREG1, SCD5, ARL10, FBXO15, MT1E, EDEM3, ANXA1, TFPI, FBXO22, AKAP9, ANKRD50, EML6, CDC50A, MTSS1, SMURF2, PCDH9, MAP3K5, C2orf80, FERMT1, LHX8, GNA14, SORCS1, TNFRSF1B, RAB40B, NCR3LG1, SMIM8, KIF1A, DOK5, SNCA, RARB, CALHM5, ARID4A, EXOSC3, CLGN, LRIG2, PLAAT3, COQ8A, SCG5, SLC4A11, GGACT, DAPK1, CYP2S1, RFTN1, ARID2, RNFT1, NR5A2, HHEX, RAB27B, PNMA2, PTPN14, LNX1, ABCG1, ITPR1, MGAT4A, RUNX1T1, FOXP2, RAP1GDS1, TMEM163, CAND1, GXYLT1, INPP1, NFS1, ULBP1, PRKAA2, CHST2, REL, PDE10A, SDCBP, PELI1, ZNF667, TNFRSF11A, LRMDA, CRYM, SLC46A3, LRIG1, TENT5C, APOBEC3B, GFRA1, FOS, GOPC, EPPK1, FAM184A, KAZN, CYRIA, STK17B, DUSP9, C7, SEMA6D, CRABP2, ACVR1C, INSC, RSRC1, SCNN1G, SEMG1, CDH6, BORCS8, BAMBI, SIRT4, HEXIM1, HSPA2, CSPG5, GPR143, EYA4, DCX, EEA1, GREB1L, ALDH1A3, RNF6, NRK, GHR, POSTN, CYP2U1, RBL1, USP27X, PIM1, STON1, NMNAT2, GPR180, ABLIM3, ANKLE1, NGFR, MALL, PPP2R2C, ITIH5, ITFG1, COX7B, ELL, TMEM67, RBM14, GARIN5A, RRP15, CCDC186, CYP26B1, CEP19, PIAS2, DHRS2, PLCG2, KLHL28, HMGCLL1, UFM1, HINT3, ATP8B1, EPHA7, MET, MBLAC2, DCAF12L1, LOC728392, TFAP2C, NRCAM, DCC, STX3, MAP2, LGALS1, MRAP2, KRT38, BAALC, ADAMTS3, TNFRSF10B, ENDOD1, EVI5, CSF1, FXR1, PDLIM1, USP9X, WDR54, POU4F1, IFT46, POLI, ASCC3, MMP16, C1orf52, PPP2CA, SYNPO2, PTPRE, USP34, TCEA3, IL1RAP, KLF10, SERPINI1, SVIP, TMEM106B, NTS, SLC2A6, SKIL, RRP12, ZIC1, DEPDC1, NPY1R, RABGAP1L, STEAP1, TSPAN7, GPCPD1, PDPN, MCM6, SLC16A7, HS6ST2, GABRA5, DDX25, SESN3, BIK, LHFPL6, LAMA2, RNF182, ZGRF1, ZNF385B, GALNT14, SCN1A, NRP2, SLC30A1, FAM13C, FBXO2, FYTTD1, ALKAL2, REEP3, TPPP3, MANEA, ZNF75D, ACVR1B, DLG1, SYT1, PLD1, HTR3A, LAMP5, CFAP46, BCLAF1, HEATR3, PRUNE2, TSPYL5, SLC39A14, KLF11, FOXP1, ABHD5, AMIGO2, MYO5B, PATJ, ELK3, CRIP2, ADAMTS17, CPM, MED18, COPA, HES1, SEC62, SLITRK6, ZFHX3, DESI2, KCTD16, NRIP3, SOWAHA, FGF2, TM2D1, HTR2C, PKN2, ZDHHC20, QKI, THEM6, CARS1, ZNF654, HOMER2, TGFBR3, RGS5, IRF8, MSRB3, TMOD2, PABIR1, TNMD, VPS53, CACNA1E, BHLHE41, SLC2A10, ANKRD6, CSRP1, TXNIP, EDIL3, TNFSF11, COL1A1, CXCL12, ALPL, LPAR4, CD24, CELF4, OSBPL6, AMOTL1, PLOD2, UGGT2, CCL26, RNF128, TNFRSF10D, STAT1, ZNF136, RASSF8, PABPC5, CYLD, C5orf58, PHTF2, CFD, TEX19, MAGEA4, MTM1, FXYD6, ADGRL3, CORO1A, ACCS, GLI3, DEPDC7, IFT80, MDM2, NEXN, GRHL1, SERTM1, AJAP1, TTC39A, BPTF, SLC41A2, DDX43, RHBDD1, PGCKA1, BRIP1, ISL1, TPR, MAGI2, LHX6, CLCN5, PRSS23, GULP1, EIF4G3, CNTN1, NADK2, COQ3, FSD1L, ERI1, SH2B3, HBEGF, CAVIN1, ELAVL3, ZFY, SPRYD7, DDIT3, SLC2A13, LRP2, BHMT, MRO, MDM4, WSB1, SH3RF3, RASEF, AFAP1L2, FGF21, GRP, KISS1R, PRKCA, MBNL1, ACSL1, ZNF718, BEND4, PRRT3, NKTR, TENT5B, ZNF420, PTAR1, SPON1, IFI16, HLA-DRA, ARL6, ITGA9, NSL1, KIF6, NETO1, NRXN3, HENMT1, FXYD7, CGAS, SSR3, CLIC6, SLC35A3, PIK3C3, BTG2, FAM241A, ZIC3, CHP2, EPHA3, SETBP1, INTS6L, CSTA, ZNF334, KIAA1586, LZTS1, DST, COL11A1, CTNNA1, PTPRM, PAQR5, DDX6, PTPDC1, ELOVL7, ZNF655, PRRX1, TDRD12, SLC7A11, NAALAD2, RAB3IP, NDNF, CNTNAP3, AJUBA, SLITRK5, SLC13A5, DLX6, STK17A, ZDHHC21, SNAPC3, FAM171B, STEAP1B, CITED2, DNER, RORB, RAB30, PWWP3B, BMAL1, ARHGAP36, SYTL5, KLHL14, LPAR1, TTLL7, ZNF326, SNRNP48, TPM3, ST8SIA1, LZTFL1, SPP1, ATP6V0A4, AP5M1, SLC52A1, CAMSAP2, CRYBA4, KPNA5, ALOX5, GLB1L3, HNF1B, NPY2R, SFN, DIAPH2, CLIP4, HOXC4, PTX3, FHDC1, SPEF2, BMP2K, PPP2R3A, CEP78, TBC1D32, ROBO1, PPP4R4, CPXM2, ZNF770, MYEF2, GNE, CHN2, CDK1, RALYL, SKIDA1, TMEM64, SMIM10L2A, FKBP5, KCNJ2, DNAJC21, DLX2, PLLP, LMO7, ACTR3, KLF5, EML1, PDE3A, TOP3A, PSMB9, COL25A1, SLC1A2, LINGO2, VPS13A, SSBP1, PRKAB2, SPAG9, THSD7A, GEM, BST2, DMRT1, IL17RB, CCDC57, TIMP3, TRDMT1, MBNL2, CEBPD, POU3F3, HEY1, SGPP2, NCAM1, C2orf69, NAMPT, ASGR1, CACNA2D1, ANKRD12, BEX5, IRS4, FZD10, CRYBG3, ID4, IL12RB2, ELOVL2, HPCAL4, SYTL4, PTK2, CA2, MFN2, GAP43, TES, FAR1, PRDM1, RUFY2, PNISR, LRRC58, POLRMT, SPAG6, ELAVL1, GCNA, PCDHB15, KCNJ4, SYT17, ZC3H14, CXCL5, ZNF675, POC5, KCNJ8, PENK, LMCD1, SLC10A4, ILDR2, PXK, PHLDA3, ITM2A, CFAP95, DENR, IRF6, CCDC88A, ITGA4, GABRQ, RC3H2, SNCAIP, VGLL3, TMEM106C, MYADM, GPR83, RTP1, MOB1B, ESRRG, AGMAT, DNM3, CEP135, RBM41, SLC7A2, CALCB, NAPEPLD, NDRG4, COL21A1, FBLN2, NGEF, LGALS8, CHRM3, RTN1, NBEAL1, SMAD9, OPRK1, TENT5A, CA3, DIRAS3, EMSY, TRIP11, FUT4, CRACDL, SNTB1, GRK5, NCOA1, ARHGAP29, KLHL4, ZNF135, ELF3, PLXNC1, HLA-DQB1, CREBRF, KLHL24, TIFA, DDAH1, LDLR, DR1, MYBL1, TRIM2, BOD1L1, SYNJ1, PHLDA1, NEK7, KRAS, TRHDE, PRELID2, FLNC, TPM4, GPR137C, FRMD6, GLUL, IFRD1, DPYSL4, PPARGC1A, PAG1, CALHM6, OLA1

Column: tx1c00392_si_003.xlsx-Non-teratogens_only_PS-Unnamed_1; tx1c00392_si_003.xlsx-Non-teratogens_only_Genes-Unnamed_1
Caption: tx1c00392_si_003.xlsx
Genes (33): CFL1, H3C11, MOB1A, BRK1, RAC3, FBXO11, ZDHHC21, MRPL47, AP2A1, RPS27L, BANF1, WDR17, WNK1, KLF9, EXOSC3, SSU72, TRAPPC11, TBL1X, PRRC2C, YWHAE, PRKCSH, ATRX, PNN, SNRPE, MAZ, MRPL2, ZYX, MAT2B, TMEM70, ATP6V0E1, JUND, ESF1, PARL

Column: tx1c00392_si_003.xlsx-Non-teratogens_only_PS-Unnamed_7; tx1c00392_si_003.xlsx-Non-teratogens_only_Genes-Unnamed_7
Caption: tx1c00392_si_003.xlsx
Genes (83): FBXO11, EEF1D, MCL1, METTL9, SNRPE, KANSL1L, ATP6V0E1, NKTR, MRS2, PNN, AURKA, ZNF738, RPL38, EEF1E1, RPL27A, PMCH, RPL14, APLP2, TRAPPC11, ALG5, ESF1, RANBP1, CCT4, PNISR, FAM76B, TMEM70, RPL37A, DHRS7, TCAF1, VDAC3, SFPQ, CEP290, NUDCD2, RPS27L, TBL1X, PANK2, E2F5, DENR, TMEM170B, EXOSC3, PCMTD1, MRPS15, PGK1, MRPL57, RPAIN, CDK1, THOC7, ENO1, PRRC2C, RPS11, AKIRIN2, RHEB, TXN, SERPINE2, DESI2, NCKAP1, H3C11, EIF5B, CSNK2A1, MED18, TMEFF2, HSP90B1, MMP16, PARL, ATRX, NUCKS1, RAB3IP, SLC25A13, MAT2B, HP1BP3, CHD9, MLF1, MRPL47, ATP1B3, RAB2A, BRK1, WDR17, SSU72, ZDHHC21, YBX3, GRSF1, MZT1, MANEA

Column: tx1c00392_si_003.xlsx-Non-teratogens_only_PS-Unnamed_13; tx1c00392_si_003.xlsx-Non-teratogens_only_Genes-Unnamed_13
Caption: tx1c00392_si_003.xlsx
Genes (22): SLC43A1, MAZ, PCK2, RBM5, WNK1, AP2A1, ATF5, PRKCSH, LRAT, KCNG1, RAC3, YWHAE, JDP2, MRPL2, ZYX, FOLR1, CST1, CFL1, JUND, BANF1, KLF9, SOX9

Column: tx1c00392_si_003.xlsx-Non-teratogens_only_PS-Unnamed_19; tx1c00392_si_003.xlsx-Non-teratogens_only_Genes-Unnamed_19
Caption: tx1c00392_si_003.xlsx
Genes (54): TXN, PGK1, RPL27A, METTL9, PET117, CCT4, FBXO11, H3C11, U2SURP, ATP6V0E1, EXOSC3, HP1BP3, RPL14, COX5B, PRKCSH, BANF1, PNN, ENO1, MCL1, RANBP1, CSNK2A1, FAM76B, ZYX, SSU72, EIF3F, THOC7, TRAPPC11, EEF1D, PRRC2C, RAB2A, APOE, UBE4B, NUDCD2, PARL, MZT1, ALG5, H3C2, PMCH, MAT2B, IER3IP1, BRK1, TMTC1, MRPS15, AURKA, RBM5, EEF1E1, SDAD1, RPAIN, GRSF1, PKM, MRPL47, VDAC3, SLC25A13, RPL38

Column: tx1c00392_si_003.xlsx-Non-teratogens_only_PS-Unnamed_25; tx1c00392_si_003.xlsx-Non-teratogens_only_Genes-Unnamed_25
Caption: tx1c00392_si_003.xlsx
Genes (71): SDAD1, EIF3F, ALG5, FAM76B, PGK1, HP1BP3, RPS10, RAB2A, MAT2B, RPL27A, EEF1E1, EXOSC3, RPS11, PET117, YBX3, DESI2, METTL9, AKIRIN2, GRSF1, NUDCD2, MRPL57, VDAC3, PARL, CSNK2A1, CCT4, RANBP1, IER3IP1, CDK1, THOC7, UBE4B, RHEB, SSU72, SLC25A13, APOE, MLF1, PMCH, HSP90B1, DHRS7, COX5B, BRK1, AURKA, NCKAP1, H3C2, MRPL47, ATP6V0E1, ENO1, MED18, RPAIN, MRPS15, EEF1D, H3C11, TRAPPC11, SFPQ, TXN, RPL38, RAB3IP, E2F5, NUCKS1, PAWR, MCL1, RPL14, RPL37A, FBXO11, PRRC2C, PANK2, MZT1, PNN, SERPINE2, TMEFF2, DENR, EIF5B

Column: tx1c00392_si_003.xlsx-Non-teratogens_only_PS-Unnamed_31; tx1c00392_si_003.xlsx-Non-teratogens_only_Genes-Unnamed_31
Caption: tx1c00392_si_003.xlsx
Genes (14): PROX1, KCNG1, BANF1, BCL2L1, RBM5, CST1, ZYX, YWHAE, LSM14B, PRKCSH, TMTC1, PKM, MAZ, U2SURP
